Paper: PMC10077663
Gene lists read by software from the paper's tables and supplementary files (Rummagene). Names were converted to human gene symbols, whatever the organism studied; row order is not kept.

Column: 12943_2023_Article_1769.nxml--Stimulating_factors
Genes (18): BDNF, CCL13, CCL18, CCL2, CCR2, CXCL1, CXCL12, CXCL13, CXCL8, CXCR2, EGF, EREG, HGF, IL10, IL6, MIF, STIM1, VEGFA
